Paper: PMC5905168
Gene lists read by software from the paper's tables and supplementary files (Rummagene). Names were converted to human gene symbols, whatever the organism studied; row order is not kept.

Column: 13058_2018_951_MOESM1_ESM.xlsx-Suppl_Table_S1-Unnamed_3
Caption: previously reported in breast tumours, such as losses at 8p and gains at 8q [3**1**]  Table S1. Genomic regions showing copy number loss or loss/LOH in at least 70% of ATM-associated tumours. (XLSX 70 kb)
Genes (1074): A4GALT, AARS1, ABCG4, ABR, ACAD8, ACADVL, ACAP1, ACAT1, ACD, ACO2, ACOD1, ACRV1, ACSF3, ADAD2, ADAM28, ADAM7, ADAMDEC1, ADAMTS15, ADAMTS18, ADAMTS8, ADAT1, ADGRG1, ADGRG3, ADGRG5, ADPRM, ADRA1A, ADSL, AGRP, AIPL1, AKAP11, ALG11, ALG5, ALG9, ALOX12, AMFR, ANKK1, ANKRD11, ANKRD54, AP1G1, APLP2, APOBEC3A, APOBEC3A_B, APOBEC3B, APOBEC3C, APOBEC3D, APOBEC3F, APOBEC3G, APOBEC3H, APOL4, APRT, ARFGAP3, ARHGAP20, ARHGAP32, ARHGAP44, ARHGAP8, ARHGEF10, ARHGEF12, ARHGEF15, ARL11, ARL2BP, ASGR1, ASGR2, ATF4, ATM, ATMIN, ATP1B2, ATP2C2, ATP5MGL, ATP6V0D1, ATP6V1B2, ATP7B, ATXN10, ATXN1L, B3GAT1, B3GNT9, BACC1, BAIAP2L2, BARX2, BBS2, BCAR1, BCL6B, BCO1, BCO2, BEAN1, BHLHA9, BIK, BIN3, BLID, BLK, BMP1, BNIP3L, BORA, BSX, BTG4, C11orf52, C11orf65, C11orf87, C13orf42, C16orf46, C16orf86, C17orf100, C1QBP, C1QTNF5, C1QTNF6, C22orf23, C8orf48, C8orf58, C8orf74, CA7, CAB39L, CACNA1I, CACNG2, CALB2, CAMTA2, CARD10, CARMIL2, CBFA2T3, CBFB, CBL, CBX6, CBX7, CBY1, CBY2, CCAR2, CCDC102A, CCDC122, CCDC134, CCDC15, CCDC169, CCDC169-SOHLH2, CCDC25, CCDC42, CCDC70, CCL17, CCL22, CCNA1, CD68, CDADC1, CDC42EP1, CDCA2, CDH1, CDH11, CDH13, CDH15, CDH16, CDH3, CDH5, CDK10, CDT1, CDYL2, CENPM, CENPN, CENPT, CES2, CES3, CES4A, CETP, CFAP20, CFAP52, CFAP68, CFDP1, CHADL, CHD3, CHEK1, CHMP1A, CHMP7, CHRNA2, CHRNB1, CHST4, CHST5, CHST6, CHTF8, CIAO2B, CIAPIN1, CIBAR2, CIMIP4, CKAP2, CKLF, CKLF-CMTM1, CLDN25, CLDN7, CLEC18A, CLEC18B, CLEC18C, CLEC3A, CLMB, CLMP, CLN5, CLN8, CLU, CLYBL, CMC2, CMIP, CMTM1, CMTM3, CMTM4, CMTR2, CNGB1, CNMD, CNOT7, CNTNAP4, CNTROB, COG3, COG4, COG6, COG8, COMMD6, COQ9, COTL1, COX4I1, CPB2, CPNE2, CPNE7, CRISPLD2, CRK, CRTAM, CRYAB, CSDC2, CSF2RB, CSGALNACT1, CSMD1, CSNK1A1L, CSNK1E, CSNK2A2, CTCF, CTDNEP1, CTRB1, CTRB2, CTRL, CTSB, CTU2, CUL5, CX3CL1, CYB5B, CYB5D1, CYB5R3, CYBA, CYP2D6, CYP2D7, CYSLTR2, CYTH4, DACH1, DBNDD1, DCLK1, DCTN6, DDX10, DDX17, DDX19A, DDX19B, DDX28, DEF8, DEFB130A, DEFB134, DEFB135, DEFB136, DERL2, DESI1, DGKH, DHODH, DHRS12, DHRS7C, DHX33, DHX38, DIAPH3, DIS3, DIXDC1, DLAT, DLC1, DLEU7, DLG4, DLGAP2, DMC1, DMTN, DNAAF1, DNAH2, DNAH9, DNAJB7, DNAJC15, DNAL4, DOCK5, DOCK9, DOK2, DOK4, DPEP1, DPEP2, DPEP3, DPH1, DPYSL2, DRC12, DRC4, DRC7, DRD2, DUS2, DUSP4, DVL2, DYNC1LI2, DYNLRB2, E2F4, EBF2, EBPL, EDC4, EDNRB, EFCAB6, EFNB3, EGR3, EI24, EIF3L, EIF4A1, EIF5A, ELAC2, ELF1, ELFN2, ELMO3, ELP3, ELP5, EMC8, ENKD1, ENO3, ENOX1, ENTHD1, ENTPD4, EP300, EPHX2, EPSTI1, ERI1, ERICH1, ERICH6B, ESAM, ESCO2, ESD, ESRP2, EXOC3L1, EXOSC6, EXOSC8, EXPH5, EXTL3, FA2H, FAM124A, FAM167A, FAM216B, FAM227A, FAM86B1, FAM86B2, FANCA, FARP1, FBLN1, FBXL3, FBXL8, FBXO16, FBXO25, FBXO39, FCSK, FDFT1, FDX1, FDXACB1, FEZ1, FGF11, FGF17, FGF20, FHIP2B, FHOD1, FNDC3A, FOXO1, FREM2, FXR2, FYRD1, FZD3, GABARAP, GABARAPL2, GALNS, GALR3, GAN, GAS7, GATA4, GCAT, GCSH, GEMIN4, GFOD2, GFRA2, GGA1, GINS2, GLB1L2, GLB1L3, GLG1, GLOD4, GLP2R, GNAO1, GNRH1, GP1BA, GPALPP1, GPC5, GPC6, GPR18, GPR183, GPS2, GRAMD1B, GRAP2, GRIK4, GSE1, GSG1L2, GSR, GSTT1, GSTT4, GTF2E2, GTF2F2, GTPBP1, H1-0, HAS3, HEPACAM, HEPN1, HERPUD1, HIC1, HMBOX1, HNRNPA1L2, HOATZ, HP, HPR, HR, HS3ST3A1, HSBP1, HSD11B2, HSD17B2, HSDL1, HSF4, HSPA8, HSPB2, HTR2A, HTR3A, HTR3B, HYDIN, HYLS1, IFT27, IGSF9B, IL17C, IL18, IL2RB, IL34, INCA1, INPP5K, INTS10, INTS6, INTS9, IPO5, IRF8, IST1, ITM2B, JAM3, JHY, JOSD1, KARS1, KATNB1, KBTBD11, KBTBD6, KBTBD7, KCNAB3, KCNG4, KCNJ4, KCNJ5, KCNRG, KCTD12, KCTD17, KCTD19, KCTD4, KCTD9, KDELR3, KDM6B, KIAA0513, KIAA0753, KIAA0930, KIF13B, KIF1C, KIFC3, KLF12, KLF5, KLHL1, KLHL36, KPNA3, KRABD2, L3MBTL2, LACC1, LAYN, LCAT, LCP1, LDHD, LEPROTL1, LGALS1, LGALS2, LGI3, LHFPL6, LMO7, LOC728392, LONRF1, LOXL2, LPAR6, LPL, LRCH1, LRRC36, LRRC63, LZTS1, MAB21L1, MAF, MAFF, MAP2K4, MARVELD3, MATCAP1, MBNL2, MBOAT4, MBTPS1, MC1R, MCAM, MCAT, MCHR1, MEAK7, MED31, MED4, MEI1, METTL16, MFHAS1, MFNG, MFRP, MFSD6L, MGAT3, MICALL1, MICU3, MIEF1, MIS12, MLKL, MLNR, MLYCD, MMP15, MNT, MON1B, MPDU1, MPHOSPH6, MPPED1, MPST, MRM3, MRPS31, MRTFA, MSANTD2, MSR1, MSRA, MT1A, MT1B, MT1E, MT1F, MT1G, MT1H, MT1M, MT1X, MT2A, MT3, MT4, MTMR7, MTMR9, MTRF1, MTSS2, MVD, MYCBP2, MYH1, MYH10, MYH13, MYH2, MYH3, MYH4, MYH8, MYO1C, MYOCD, MYOM2, MZT1, NAA16, NAA38, NAE1, NAGA, NBEA, NCAM1, NCAPD3, NCF4, NDEL1, NDFIP2, NDUFA6, NECAB2, NECTIN1, NEFL, NEFM, NEIL2, NEK3, NEK5, NEURL4, NFAM1, NFAT5, NFATC3, NFRKB, NHERF4, NHLRC3, NIP7, NKAPD1, NKX3-1, NLGN2, NLRC5, NLRP1, NLRX1, NOB1, NOL12, NOL3, NPAT, NPIPB15, NPM2, NPTXR, NQO1, NRG1, NRGN, NRN1L, NTM, NTN1, NUDT15, NUDT18, NUDT21, NUDT7, NUFIP1, NUGGC, NUP50, NUP88, NUP93, NUTF2, NXN, OAF, OBI1, ODF4, OGFOD1, OLFM4, OPCML, OR10G4, OR10G7, OR10G9, OR10S1, OR4D5, OR6M1, OR6T1, OR6X1, OR8A1, OR8B12, OR8B2, OR8B3, OR8B4, OR8B8, OR8D1, OR8D2, OR8D4, OR8G1, OR8G5, OSGIN1, OVCA2, PABPN1L, PACSIN2, PANX3, PARD6A, PARVB, PARVG, PATE1, PATE2, PATE3, PATE4, PBK, PCDH17, PCDH20, PCDH8, PCDH9, PDF, PDLIM2, PDP2, PDPR, PDXP, PEBP4, PFN1, PHAF1, PHETA2, PHF11, PHF21B, PHF23, PHF5A, PHLPP2, PHYHIP, PIBF1, PICK1, PIEZO1, PIH1D2, PIK3R5, PIK3R6, PIMREG, PINX1, PIRT, PITPNA, PITPNM3, PIWIL2, PKD1L2, PKD1L3, PKNOX2, PLA2G15, PLA2G6, PLCG2, PLEKHG4, PLET1, PLLP, PLSCR3, PMFBP1, PMM1, PNMA2, PNOC, PNPLA3, PNPLA5, POGLUT3, POLDIP3, POLR2A, POLR2C, POLR2F, POLR3D, POLR3H, POSTN, POU2AF1, POU2AF2, POU2AF3, POU2F3, PPP1R3B, PPP2CB, PPP2R1B, PPP2R2A, PPP3CC, PRDM10, PRDM7, PRMT7, PROSER1, PRPF8, PRR20A, PRR20B, PRR20C, PRR20D, PRR20E, PRR5, PRR5-ARHGAP8, PRSS55, PSKH1, PSMB10, PSMD7, PSME3IP1, PTK2B, PTS, PURG, PUS3, PVALB, R3HCC1, RABEP1, RAC2, RANBP10, RANGAP1, RAP2A, RB1, RBM26, RBPMS, RBX1, RCBTB1, RCBTB2, RCVRN, RDX, REEP4, RFWD3, RFXAP, RGCC, RHOBTB2, RIBC2, RILP, RIPOR1, RNASEH2B, RNASEK, RNF113B, RNF166, RNF167, RNF222, RNF26, ROBO3, ROBO4, RP1L1, RPA1, RPAIN, RPL13, RPL26, RPS19BP1, RRAD, RRP7A, RSPRY1, RTL6, RTN4RL1, RUBCNL, SACK1F, SAMM50, SARAF, SAT2, SC5D, SCARA3, SCARA5, SCARF1, SCEL, SCIMP, SCN3B, SCO1, SCUBE1, SDHD, SDR42E1, SENP3, SERHL2, SERP2, SERPINE3, SERPINF1, SERPINF2, SERTM1, SETDB2, SF3B3, SFTPC, SGCZ, SGSM2, SGSM3, SH2D4A, SH3BP1, SHBG, SHISA6, SHISA8, SHISAL1, SIAE, SIAH3, SIK2, SIRAL2, SLAIN1, SLC12A3, SLC12A4, SLC13A5, SLC15A1, SLC16A11, SLC16A13, SLC16A8, SLC18A1, SLC22A31, SLC25A11, SLC25A15, SLC25A17, SLC25A30, SLC25A37, SLC2A4, SLC35G5, SLC35G6, SLC37A2, SLC38A8, SLC39A14, SLC43A2, SLC52A1, SLC7A6, SLC7A6OS, SLC9A5, SLITRK1, SLITRK5, SLITRK6, SMAD9, SMC1B, SMDT1, SMG6, SMIM18, SMIM2, SMIM45, SMPD3, SMYD4, SNAI3, SNTB2, SNU13, SNX19, SOHLH2, SORBS3, SORL1, SOX10, SOX15, SOX7, SPA17, SPAG7, SPART, SPATA19, SPATA33, SPDYE4, SPEM1, SPEM2, SPG7, SPIRE2, SPMIP8, SPRY2, SPRYD7, SREBF2, SRR, SSTR3, ST13, ST14, ST3GAL2, STC1, STK24, STMN4, STOML3, STT3A, STX8, SUCLA2, SUGT1, SULT4A1, SUN2, SUPT20H, SYCE1L, SYNGR1, TAB1, TAF1C, TANGO6, TAT, TBC1D4, TBCEL, TCF20, TCF25, TDRD3, TDRP, TECTA, TEF, TEKT1, TERB1, TERF2, TERF2IP, TEX12, TEX15, THAP11, THSD1, THY1, THYN1, TIMM22, TIMM8B, TK2, TLCD2, TLCD3A, TLCD5, TM9SF2, TMED6, TMEM102, TMEM170A, TMEM184B, TMEM208, TMEM218, TMEM220, TMEM225, TMEM231, TMEM238L, TMEM256, TMEM272, TMEM45B, TMEM88, TMPRSS5, TMPRSS6, TNFRSF10A, TNFRSF10B, TNFRSF10C, TNFRSF10D, TNFRSF13C, TNFSF11, TNFSF12, TNFSF12-TNFSF13, TNFSF13, TNK1, TNKS, TNRC6B, TOB2, TOMM22, TP53, TP53AIP1, TPPP3, TPT1, TPTE, TPTEP2-CSNK1E, TRADD, TRAPPC1, TRAPPC2L, TRARG1, TRIM13, TRIM29, TRIM35, TRIOBP, TRMT9B, TRPC4, TSC22D1, TSNAXIP1, TSPO, TSR1, TST, TTC12, TTLL1, TTLL12, TUBB3, TUSC3, TXNL4B, UBAC2, UBASH3B, UBXN8, UCHL3, UFM1, UPK3A, USB1, USP10, USP17L2, USP17L7, USP2, USP28, USP43, USP6, UTP14C, UTP4, VAC14, VAT1L, VPS26B, VPS36, VPS37A, VPS4A, VPS53, VPS9D1, VSIG2, VWA5A, VWA8, WBP2NL, WBP4, WDFY2, WDR59, WDR81, WFDC1, WNT7B, WRAP53, WRN, WSCD1, WWOX, WWP2, XAF1, XKR6, XPNPEP3, XPO7, XRCC6, YBX2, YWHAE, ZBTB16, ZBTB4, ZBTB44, ZC3H12C, ZC3H13, ZC3H18, ZC3H7B, ZDHHC1, ZDHHC2, ZDHHC7, ZFHX3, ZFP1, ZFP3, ZFP90, ZFPM1, ZNF18, ZNF19, ZNF202, ZNF23, ZNF232, ZNF276, ZNF319, ZNF395, ZNF469, ZNF594, ZNF596, ZNF705D, ZNF778, ZNF821, ZNRF1, ZW10

Column: 13058_2018_951_MOESM3_ESM.xlsx-Suppl_Table_S2-Unnamed_4
Caption: We used the publicly available data from TCGA [**3**]  Table S2. Comparison of genes altered at the copy number level between ATM-associated tumours and tumours from TCGA. (XLSX 13 kb)
Genes (42): APOBEC3B, ARHGEF12, ATM, BCL9L, CBFA2T3, CBFB, CBL, CDH1, CDH11, CTCF, DDX10, DDX6, DNAH9, EP300, FANCA, FOXO1, GAS7, GSTT1, GSTT4, HERPUD1, KCNJ5, KMT2A, LCP1, LHFPL6, MAF, MAML2, MAP2K4, MRTFA, NRG1, PAFAH1B2, PCSK7, POU2AF1, RABEP1, RB1, SDHD, TP53, TPTE, USP6, WRN, YWHAE, ZBTB16, ZFHX3
